Paper: PMC6907232
Source: Rummagene, which extracts columns of genes from supplementary tables. Genes are given as human symbols even where the study used another organism, and not in the table's order.

Column: 12879_2019_Article_4671.nxml--Sample_Number
Caption: positive cultures (K1, K3, K6 and K9) deletion of G nucleotide was found at **2**  Detail illustration of mutations in MPT64 gene and their effects in capilia negative culturesK1K2K3K4K5K6K7K8K9K10K11 (Control)
Genes (7): KRT10 KRT3 KRT1 KRT4 KRT9 KRT5 KRT7
